Source: Rummagene, which extracts columns of genes from supplementary tables. Genes are given as human symbols even where the study used another organism, and not in the table's order.

Genes (18): RPS15A MRPL11 RPS3 RPS5 RPL9 SNU13 RPL27 NIFK RPS14 RPLP0 MRPS7 RPL36AL RPS19 EEF1A1 RPS9 RPS27A RPL26L1 MRPS10
Column: irnf-40-1421556.nxml--Gene
Caption: than 20 and all of them (such as RPS27A and RPLP0) were up-regulated genes (**Table 2**)  Genes with node degree greater than 20 in PPI networkRPS27ARPLP0RPL26L1RPS3RPL9RPS15ARPS14RPS5RPL27SNU13RPS19MRPS7EEF1A1RPS9MRPS10NIFKMRPL11RPL36AL

Paper: PMC6014302
